Paper: PMC11255023
Gene lists read by software from the paper's tables and supplementary files (Rummagene). Names were converted to human gene symbols, whatever the organism studied; row order is not kept.

Column: CTM2-14-e1766-s002.xlsx-primers-Supplemental_Table_5_List_of_RT-qPCR_primers
Genes (20): EGFL6 PLEK2 METTL3 METTL14 TMPRSS11F SCNN1G CDC6 FTO ANKRD22 TNFAIP6 ALKBH5 LUZP2 POLE2 GINS3 ZIC2 SUCNR1 WTAP WNT2 FERMT1 IGF2BP2

Column: CTM2-14-e1766-s005.xlsx-Sheet1-Supplementary_Table_7_List_of_739_genes_with_both_differential_m6A_levels_and_differential_mRNA_levels
Genes (708): FERMT2 BHLHE40 MAG GOLGA2 RGCC TMF1 PTGDS CD99 RGS5 FLT4 FAM47E DRC10 TC2N VPS11 MIA2 DEFB118 LXN AKAP9 SERPINB4 CHKB MPZ PNP SELENOP CDH5 SIX2 SOX4 CIBAR2 CCN1 TTC12 SPAG1 ZFAND2A GFRA2 B3GNT9 LRRN3 ERICH3 CIMIP6 NEK1 MSS51 PEAK1 LONRF3 ANXA1 ADCY4 DNAJB13 TBR1 PTK6 C11orf96 RBBP8 ENDOG GLIPR1 TBC1D31 GLB1L CIP2A DNAJC12 USP49 PRPF8 ETV6 IL13 PRDM2 ZFP57 ABCC6 CLIP1 CCDC30 CYS1 DGKK SYNE1 KIF27 TXLNB DNAAF4 GALNT12 RETREG1 TOP2A SLC22A3 SAA2 C22orf15 GPR132 PPP1R12C SYNGR1 EGFL6 PNMA1 CD79B UBAC1 ANKZF1 TTF1 ITGA4 SGMS2 CCDC15 CFAP69 SPATA6 FAM216B RPTN MAP9 PADI3 IFI44 HLA-A LUZP2 MS4A8 FGFBP2 ABCB1 PCM1 CDS1 STOM H2AJ CFAP251 CHP2 ANKRD22 CCDC88C INPP5K C11orf16 PTX3 ZNF549 SEMA3A STOX1 GSN CHRFAM7A SLC24A2 BRD3 CEP41 CTR9 ENOSF1 KIZ GDF7 FDCSP C1RL MYCBP2 CLMN ODAD4 CCDC191 FZD4 PCSK4 CLXN NIPA1 ALDH3A2 PRPF3 OR4S1 TRIM63 FYB2 CHST6 GADD45B CTNNAL1 NCOA3 UGCG DYNLT5 RABL2B ALDH1A1 CYB5D1 RFX8 CIMIP1 MEOX2 GCNT4 ADAMTS6 SLC22A4 SOX17 PHC1 WNT9A GPR139 VAMP2 ADD3 SMIM10 ITPA MEOX1 ALG1 ULK2 IFT122 ARHGAP10 CCL5 TSPAN1 SCNN1G DNAH6 PTGER2 GON7 GDF10 PRR7 RAP1A DEGS2 CRACDL TMX4 CFAP90 MSMB ZNF354C SERPINB3 MPG LTF FAM47E-STBD1 ADRA2A TMEM132C MSX2 NATD1 OR2T12 DKK2 GPR150 ADH1A VSIG8 ERICH5 SNAI1 TUBB2B AK1 ALOX15 SHISAL1 C9orf152 SESN1 PSMB2 PPP2R3B TRDMT1 POU3F3 TRIM52 KLHDC2 SLC35G2 UBE2L6 ROM1 EPSTI1 TEX101 UMOD RASEF SON FCRL1 PCP4L1 GNAL ZFPM2 ZNF804A MORN3 KIF3A FBLN7 CPE SPARCL1 PITPNC1 TMEM255A MTA1 CYCS FAM241A VNN2 MAP6 LMOD1 RNF122 CXCL14 ESYT2 ADH1B CD1D KLF9 KDM6B RPS25 ALDH7A1 TMEM65 PNN FOS TIMP3 SAXO2 CGN ENPP4 DLGAP1 CYBRD1 LGALS3 NOG PPARD RASAL2 TNRC6B A4GALT EFHC2 CABP4 SPATA17 CFAP91 SFXN2 CFAP300 EFCAB10 VSIG2 MTARC2 LRRC23 FRZB HACL1 ATXN7L1 TRIP11 EFNB3 CDH24 MNS1 REXO1 IFT43 ENDOD1 TMPRSS11F NUCB2 CALML4 ADRA2C KIF26A C11orf97 CCDC89 DNAH12 LRRC46 CLCN2 NR2F1 HOXC11 ANKRD18A RNF125 JAML DCHS1 PIGR TENT5B LRRC56 HLA-DMA CXCL2 CDKN2D HERC3 ICA1L FOXC1 DIO3 ITPKB EFNB2 ANKRD42 RCOR2 ATG2B C5orf63 RSPH4A TGFB1 TCF7L1 RSRP1 TCEAL2 AHNAK ERN2 CDKN2B APC CFAP298 KIF4B WNT2 C2CD4B SH3RF3 SDR42E2 IGF2BP3 PSAT1 DRC11 DNAI7 ZNF607 BBOF1 DNAAF1 TSPYL2 BTD TIGD4 CFAP54 KDR C3 HDAC1 TLCD2 CCDC39 CTNNBIP1 CYP1B1 HEG1 TK1 RERG IL33 PAIP2B OSBP2 FILIP1 BEX4 SAV1 ASPRV1 AGR3 IFI44L ATAD3C ZMYND10 TAF7 NR2F2 DRD1 GRAP SERPINF2 STIM2 PRRX2 GALNT6 KBTBD11 DRC3 IGSF10 RDH8 MAP3K14 EGR1 CLDN1 ELMO1 ANKRD12 MGP LRRIQ1 IQGAP2 BEND6 MYSM1 DCDC2C SPTAN1 GPR18 C1orf115 BEND5 MFSD6L DHRS7 PLEKHA6 TIPE3 POLRMT MSRB3 GSTA5 MARCHF4 ZNF709 BLID MS4A15 CCDC110 CDC6 HDAC5 PDE7A IK SNAI3 DNAI4 NEK4 GEM CCNG2 LIFR HSPA1L TMEM61 DRC1 GNPTG CMTM3 MINDY4 CLGN SPEF2 ID4 BBS4 TIMP4 TAF3 RUFY2 PCGF3 FHL1 PSCA DPT TCF7 DNASE1L3 GSTA3 KANSL1L CFAP52 EZH1 RIC3 ZFP36 CSPP1 NR2C2AP CLDN8 GIMAP7 CAVIN2 FGF9 POC1B PRR15L SPTBN1 ZNF474 SCGB2A1 MINDY2 CFAP53 PMAIP1 ZCWPW1 OR3A1 CFAP95 RALGPS2 JCHAIN GINS1 PRPF38B GIMAP5 PPP1R21 SPINK5 GCLM TDRD1 SNX17 CXCL12 PYGM LRP11 NIT2 MX1 MAGI1 PLSCR4 EPPIN-WFDC6 ZNF493 DNAAF2 DMRTA1 PLEKHH2 ARL14EPL LMO3 PLPP6 NIN FPR1 HS3ST6 SLPI CXCL1 AP4M1 PDGFB DNAI1 CFAP263 CBR1 PLA2R1 PTGR1 TMEM47 PRPS1L1 ZNF257 VWA3B DNAH8 PON3 CNTF SORL1 LCA5L PKNOX2 RHOBTB3 DACT1 CFAP58 FOXJ1 EID3 CFTR CLIC5 PARVA NAP1L2 KIAA2012 UPK1B PNOC CFAP73 SPATA18 FGF10 CCDC170 DEFB119 LCA5 SMC5 AMIGO1 DDIT4L BEST4 BHLHE22 EPAS1 PIH1D2 SNAP29 PLA2G10 CD59 NYAP1 MAGEH1 CDC45 PLD2 PLAAT2 RIBC1 WDFY3 ZFAND2B PIK3R1 PNCK TEAD1 KIF11 PRR15 GNG7 ASTN1 IFT54 MORC1 HS3ST3A1 WDR83 PRC1 SOD3 LZTFL1 GPATCH11 HPGD MATCAP1 RAB3B TSGA10 CCL19 IFNE H1-0 RAET1E FOXL2 C8orf48 TSPAN19 C15orf62 SEMA6D C6orf118 VWF DIAPH2 LOXL4 RALYL SGCG SELP PRR18 SRD5A2 CABCOCO1 ACSBG2 TSHZ2 ALKBH8 CCNE2 TYMS SPATA13 PAGR1 CFAP43 ANKRD37 ADGRG6 TNFRSF14 LRRC34 RAMP2 VEGFC CCN2 ZNF273 GNG11 HEMK1 TNFAIP6 IGFBP7 SAYSD1 PSIP1 DRC12 TPM1 DYNC1LI1 KRT23 TM4SF18 CETN2 VENTX TFF1 GABRA2 KLF2 PLCXD3 BBS9 RTKN2 OMD SNCAIP CRIP3 COBL CA8 CCL21 PIGL UTRN PYGL PAX2 TNFRSF4 BORCS6 GOLGA8T ANG PABIR1 ZIC2 NSUN2 DDX43 LIN7A FHOD3 ZNF154 DSCAM SUCNR1 USP18 CYP4B1 SCD CFAP299 CFAP184 LRRC4B KRT222 TMEM213 TBC1D10A TYRP1 CFAP47 CALM1 MCAM UBXN10 ZNF585B SERTAD4 STAT1 PLCB2 ARHGAP42 C12orf42 AK7 SNTN B4GALT7 TNFSF18 FAM117A H2BC21 MX2 KMT2A PPL CCNQ TEX19 TEKT1 BRD10 RPP25 ATG14 VPS13A DHRS9 SP5 DLX6 EZR SHB MAGEE1 BOK SYNE3 CDK11B GNAI1 DNAH11 TIPE2 EPB41L2 CCDC181 LTB RHPN2 APOD TTC9 GOLGA8N GOLGA8B NIPSNAP3B FBN2 XPA TEX46 CWF19L2 TUBA1A ACBD4 GRK3 TCTN2 SERPINB7 HNRNPU OR2T33 IFT46 CDK5RAP2 DYDC1 ECSCR RSAD2 SNX29 BATF3 GAS2L2 KCNK5 HIC1 TMEM232 PTK2B TLE1 TMEM120B CFAP210

Column: CTM2-14-e1766-s009.xlsx-Sheet1-Unnamed_1
Genes (112): NLRP1 GINS3 FXYD2 GJA1 ANKH C6orf141 SLC35F1 OXCT1 KIR2DL5A CYP2C9 TSPY1 SEMA6A MCF2L PGM2 SLC28A3 NEURL3 VRK2 RNF19B CARD16 FMO4 SLC9A9 OTULIN MYNN CLIC2 AUNIP ANKRD22 KIR3DL3 TUB PLEK2 WNT10B ASB12 ZNF33B MLKL PAK4 PKIA FOXN1 RWDD2B RTCB COL27A1 CCNF KCNMB1 TG TMEM69 HDGFL3 ITGAV KCNC4 LCE1E CRMP1 CD274 GKN2 SMARCD1 COL22A1 TFAP4 KEL CREB3L1 PIAS1 GZMB PPP1R1C TNFSF15 BIRC3 C19orf84 FMN1 TROAP PANK1 TRPM7 PAMR1 THBS4 SIRPB1 PAK3 CSRNP3 FOXRED2 PLA2G3 NCAPG ETV1 ARID3B PARD6G SPINDOC HS3ST4 CCR1 FCER1G ADAM23 KIR2DL2 LAMA3 TRAF1 ASH2L CLEC1A SERPINB8 CLEC7A SH2B3 LUZP2 CXCL10 LNP1 FAS ZHX1-C8orf76 NPNT PTGS2 HIF1A SRC FERMT1 SLC5A6 POLE2 LRRC28 TYW5 ICAM1 GANC ZNF641 TFG ABCC4 KLRD1 FGF1 HOXA3 EPHB2
